Paper: PMC10746608 (part 15 of 37)
Source: Rummagene, which extracts columns of genes from supplementary tables. Genes are given as human symbols even where the study used another organism, and not in the table's order.

Column: 427_2023_709_MOESM4_ESM.xlsx-MITF_Targets_enrichment-Unnamed_181
Caption: goal, we first performed enrichment analyses on the lists of the known targets of **4**  Supplemental data file 4. GO analyses of TFs KLF4, MITF, NR3C1, and SOX2. (XLSX 2673 kb)
Genes (15): APC, ARHGEF10L, CDC25B, DOCK4, E2F3, GNB1, HSPA9, KPNA2, LRIG1, NPC2, PKN1, SLC2A8, SYNJ2, YWHAH, ZBTB17

Column: 427_2023_709_MOESM4_ESM.xlsx-MITF_Targets_enrichment-Unnamed_182
Caption: goal, we first performed enrichment analyses on the lists of the known targets of **4**  Supplemental data file 4. GO analyses of TFs KLF4, MITF, NR3C1, and SOX2. (XLSX 2673 kb)
Genes (15): ACTR3, AP4M1, B3GALT5, CAPZB, CBX6, DOCK3, FYN, GNAS, GSTA3, GYG2, MAPKAPK3, PLPP3, POLR2F, TJP2, ZBTB17

Column: 427_2023_709_MOESM4_ESM.xlsx-MITF_Targets_enrichment-Unnamed_183
Caption: goal, we first performed enrichment analyses on the lists of the known targets of **4**  Supplemental data file 4. GO analyses of TFs KLF4, MITF, NR3C1, and SOX2. (XLSX 2673 kb)
Genes (14): BAX, CAPZB, CBX4, CBX6, DOCK9, GNB4, KPNA3, MAPK1, MYH9, SGIP1, STIM1, UCKL1, WHAMM, YWHAQ

Column: 427_2023_709_MOESM4_ESM.xlsx-MITF_Targets_enrichment-Unnamed_184
Caption: goal, we first performed enrichment analyses on the lists of the known targets of **4**  Supplemental data file 4. GO analyses of TFs KLF4, MITF, NR3C1, and SOX2. (XLSX 2673 kb)
Genes (13): AVPR2, CBX4, CSK, DKC1, E2F5, GGCT, GYG1, IRF9, MCF2L, PRKCSH, RNF185, WFS1, YWHAQ

Column: 427_2023_709_MOESM4_ESM.xlsx-MITF_Targets_enrichment-Unnamed_185
Caption: goal, we first performed enrichment analyses on the lists of the known targets of **4**  Supplemental data file 4. GO analyses of TFs KLF4, MITF, NR3C1, and SOX2. (XLSX 2673 kb)
Genes (13): AP1G1, COLEC12, FYN, G6PC3, HSPA4, KPNA1, MCU, RASGRF2, SH2B3, TAGAP, VPS37C, WDFY1, WFS1

Column: 427_2023_709_MOESM4_ESM.xlsx-MITF_Targets_enrichment-Unnamed_186
Caption: goal, we first performed enrichment analyses on the lists of the known targets of **4**  Supplemental data file 4. GO analyses of TFs KLF4, MITF, NR3C1, and SOX2. (XLSX 2673 kb)
Genes (13): ARHGEF10L, CBX2, COL15A1, EFHD2, EIF4B, ERF, HSPA4, MAN1A2, MAP2K3, SH2B3, SLC2A1, SYNJ1, VPS37B

Column: 427_2023_709_MOESM4_ESM.xlsx-MITF_Targets_enrichment-Unnamed_187
Caption: goal, we first performed enrichment analyses on the lists of the known targets of **4**  Supplemental data file 4. GO analyses of TFs KLF4, MITF, NR3C1, and SOX2. (XLSX 2673 kb)
Genes (13): ARFGAP3, CAMK2D, CAPZB, CBX2, CSPG4, IDH1, MAL, NTRK2, PPP6R3, RNF43, SLC2A8, WASF3, WDR6

Column: 427_2023_709_MOESM4_ESM.xlsx-MITF_Targets_enrichment-Unnamed_188
Caption: goal, we first performed enrichment analyses on the lists of the known targets of **4**  Supplemental data file 4. GO analyses of TFs KLF4, MITF, NR3C1, and SOX2. (XLSX 2673 kb)
Genes (13): ARFGAP1, FLOT2, GFPT1, IDH1, LINGO1, LRP4, MAPK3, PHLDB2, SH3D19, ST6GALNAC1, SUPT16H, UNC80, YWHAQ

Column: 427_2023_709_MOESM4_ESM.xlsx-MITF_Targets_enrichment-Unnamed_189
Caption: goal, we first performed enrichment analyses on the lists of the known targets of **4**  Supplemental data file 4. GO analyses of TFs KLF4, MITF, NR3C1, and SOX2. (XLSX 2673 kb)
Genes (13): AMD1, ARFGAP2, BLM, CA4, GFPT1, HMGA1, LBR, MCF2L, NTRK2, PTPN1, RBBP4, RPS9, YWHAH

Column: 427_2023_709_MOESM4_ESM.xlsx-MITF_Targets_enrichment-Unnamed_190
Caption: goal, we first performed enrichment analyses on the lists of the known targets of **4**  Supplemental data file 4. GO analyses of TFs KLF4, MITF, NR3C1, and SOX2. (XLSX 2673 kb)
Genes (13): ACTR3, APIP, ATP7A, DNM2, E2F1, HMGA1, HMGA2, MAP2K2, NTRK3, PFKFB3, PTPN1, TAGAP, YWHAH

Column: 427_2023_709_MOESM4_ESM.xlsx-MITF_Targets_enrichment-Unnamed_191
Caption: goal, we first performed enrichment analyses on the lists of the known targets of **4**  Supplemental data file 4. GO analyses of TFs KLF4, MITF, NR3C1, and SOX2. (XLSX 2673 kb)
Genes (13): ABCD1, ACTR3, CBFB, EFHD2, EIF2S2, EPN2, FHL2, GCN1, HMGA2, HSP90AA1, NTRK3, PCDH7, RPS8

Column: 427_2023_709_MOESM4_ESM.xlsx-MITF_Targets_enrichment-Unnamed_192
Caption: goal, we first performed enrichment analyses on the lists of the known targets of **4**  Supplemental data file 4. GO analyses of TFs KLF4, MITF, NR3C1, and SOX2. (XLSX 2673 kb)
Genes (12): BAIAP2, BNIP2, DNM3, EIF2S2, NFKB1, PIK3CD, PLEKHG3, SGIP1, SLC36A1, TCF7, VPS33A, WDR6

Column: 427_2023_709_MOESM4_ESM.xlsx-MITF_Targets_enrichment-Unnamed_193
Caption: goal, we first performed enrichment analyses on the lists of the known targets of **4**  Supplemental data file 4. GO analyses of TFs KLF4, MITF, NR3C1, and SOX2. (XLSX 2673 kb)
Genes (13): ABCC4, ARHGEF11, AVPR2, CREM, ETFA, FLOT2, GCLC, MYO19, NFKB1, RPS5, S100B, STOM, TBC1D1

Column: 427_2023_709_MOESM4_ESM.xlsx-MITF_Targets_enrichment-Unnamed_194
Caption: goal, we first performed enrichment analyses on the lists of the known targets of **4**  Supplemental data file 4. GO analyses of TFs KLF4, MITF, NR3C1, and SOX2. (XLSX 2673 kb)
Genes (13): CDK6, E2F3, GCLC, ITPR2, LBR, MAPK12, PIK3CB, PLEKHG4, RPSA, SLC13A3, STUB1, TBC1D2, VPS37C

Column: 427_2023_709_MOESM4_ESM.xlsx-MITF_Targets_enrichment-Unnamed_195
Caption: goal, we first performed enrichment analyses on the lists of the known targets of **4**  Supplemental data file 4. GO analyses of TFs KLF4, MITF, NR3C1, and SOX2. (XLSX 2673 kb)
Genes (13): ABCC1, ARHGEF10, CDK6, FYN, GDNF, MAPK13, P4HB, PIK3C2B, TARS1, TRAPPC6A, VPS37B, YWHAH, ZCRB1

Column: 427_2023_709_MOESM4_ESM.xlsx-MITF_Targets_enrichment-Unnamed_196
Caption: goal, we first performed enrichment analyses on the lists of the known targets of **4**  Supplemental data file 4. GO analyses of TFs KLF4, MITF, NR3C1, and SOX2. (XLSX 2673 kb)
Genes (13): ABCC2, ACTR3, ARFGAP3, BAX, BCAR1, CDK4, FOXO3, GDNF, GM2A, HSP90AA1, RABEP1, SLIT3, TICAM1

Column: 427_2023_709_MOESM4_ESM.xlsx-MITF_Targets_enrichment-Unnamed_197
Caption: goal, we first performed enrichment analyses on the lists of the known targets of **4**  Supplemental data file 4. GO analyses of TFs KLF4, MITF, NR3C1, and SOX2. (XLSX 2673 kb)
Genes (13): ALS2, ARFGAP1, ATP6AP1, CDK4, GTF2F2, IDH3B, PCDH1, PLEKHG1, PLEKHG3, RHEB, SPRY2, TRIM33, ZFP36L2

Column: 427_2023_709_MOESM4_ESM.xlsx-MITF_Targets_enrichment-Unnamed_198
Caption: goal, we first performed enrichment analyses on the lists of the known targets of **4**  Supplemental data file 4. GO analyses of TFs KLF4, MITF, NR3C1, and SOX2. (XLSX 2673 kb)
Genes (13): ACP5, AQP12A, ARFGAP2, ARHGEF11, CDC25B, CYCS, GBP2, PLEKHG2, PTPN2, RHEB, SOCS2, STUB1, TBC1D7

Column: 427_2023_709_MOESM4_ESM.xlsx-MITF_Targets_enrichment-Unnamed_199
Caption: goal, we first performed enrichment analyses on the lists of the known targets of **4**  Supplemental data file 4. GO analyses of TFs KLF4, MITF, NR3C1, and SOX2. (XLSX 2673 kb)
Genes (13): ABCC5, BCAR1, CTNNAL1, CYCS, DNM2, MAFK, ME3, MYH9, NPFFR1, PLEKHG4, RBM15, RBX1, SOCS3

Column: 427_2023_709_MOESM4_ESM.xlsx-MITF_Targets_enrichment-Unnamed_200
Caption: goal, we first performed enrichment analyses on the lists of the known targets of **4**  Supplemental data file 4. GO analyses of TFs KLF4, MITF, NR3C1, and SOX2. (XLSX 2673 kb)
Genes (13): AHCYL1, ANGPT2, ARHGEF10, AVPR2, DST, EPN2, MAFK, MDM4, PGLS, PTPN2, SAP30, SEC22B, STIP1

Column: 427_2023_709_MOESM4_ESM.xlsx-MITF_Targets_enrichment-Unnamed_201
Caption: goal, we first performed enrichment analyses on the lists of the known targets of **4**  Supplemental data file 4. GO analyses of TFs KLF4, MITF, NR3C1, and SOX2. (XLSX 2673 kb)
Genes (12): ATP6AP1, CHMP6, DNM3, HSP90AA1, MDM4, MSH6, NFE2L2, SOCS1, TRDN, TXNRD1, UPP1, ZDHHC7

Column: 427_2023_709_MOESM4_ESM.xlsx-MITF_Targets_enrichment-Unnamed_202
Caption: goal, we first performed enrichment analyses on the lists of the known targets of **4**  Supplemental data file 4. GO analyses of TFs KLF4, MITF, NR3C1, and SOX2. (XLSX 2673 kb)
Genes (12): ARAP2, COX20, CRKL, GRK5, LBR, LIMK2, MSH2, NFE2L2, PLEKHG1, SEC22C, SLC25A18, TBC1D1

Column: 427_2023_709_MOESM4_ESM.xlsx-MITF_Targets_enrichment-Unnamed_203
Caption: goal, we first performed enrichment analyses on the lists of the known targets of **4**  Supplemental data file 4. GO analyses of TFs KLF4, MITF, NR3C1, and SOX2. (XLSX 2673 kb)
Genes (12): ANAPC4, ARHGEF19, ATXN7, COX20, DCTN5, EPOR, GSK3B, OPHN1, PGM1, PLEKHG2, SMDT1, TBC1D2

Column: 427_2023_709_MOESM4_ESM.xlsx-MITF_Targets_enrichment-Unnamed_204
Caption: goal, we first performed enrichment analyses on the lists of the known targets of **4**  Supplemental data file 4. GO analyses of TFs KLF4, MITF, NR3C1, and SOX2. (XLSX 2673 kb)
Genes (12): ARHGEF18, ASPH, ATP6V1E1, CERS4, CXCL8, GSK3B, RALA, RBM15, SNRPE, TRAPPC6A, UBC, WEE1

Column: 427_2023_709_MOESM4_ESM.xlsx-MITF_Targets_enrichment-Unnamed_205
Caption: goal, we first performed enrichment analyses on the lists of the known targets of **4**  Supplemental data file 4. GO analyses of TFs KLF4, MITF, NR3C1, and SOX2. (XLSX 2673 kb)
Genes (12): ADSL, ANAPC5, ATP6V1E2, CHD9, CXCL8, DST, GNPDA1, NPC2, PMAIP1, PPP2R5A, RABEP1, SRC

Column: 427_2023_709_MOESM4_ESM.xlsx-MITF_Targets_enrichment-Unnamed_206
Caption: goal, we first performed enrichment analyses on the lists of the known targets of **4**  Supplemental data file 4. GO analyses of TFs KLF4, MITF, NR3C1, and SOX2. (XLSX 2673 kb)
Genes (12): ALS2, ARAP1, ATP6AP1, ATP6V1G1, BABAM2, BMF, CABIN1, CHD9, DCTN4, HSP90AA1, SNRPF, TRNP1

Column: 427_2023_709_MOESM4_ESM.xlsx-MITF_Targets_enrichment-Unnamed_207
Caption: goal, we first performed enrichment analyses on the lists of the known targets of **4**  Supplemental data file 4. GO analyses of TFs KLF4, MITF, NR3C1, and SOX2. (XLSX 2673 kb)
Genes (12): ACTN2, ARAP2, ATP6V1B2, CABIN1, FLCN, GPX1, PPP2R5C, SCD, SQSTM1, TBC1D7, TNFRSF14, VPS4A

Column: 427_2023_709_MOESM4_ESM.xlsx-MITF_Targets_enrichment-Unnamed_208
Caption: goal, we first performed enrichment analyses on the lists of the known targets of **4**  Supplemental data file 4. GO analyses of TFs KLF4, MITF, NR3C1, and SOX2. (XLSX 2673 kb)
Genes (12): ACTN1, ARFGAP3, ARHGEF19, CAPZB, ERCC1, FLCN, HMGCS1, IFNAR1, LRP2, MYH9, NDUFV2, SLC25A10

Column: 427_2023_709_MOESM4_ESM.xlsx-MITF_Targets_enrichment-Unnamed_209
Caption: goal, we first performed enrichment analyses on the lists of the known targets of **4**  Supplemental data file 4. GO analyses of TFs KLF4, MITF, NR3C1, and SOX2. (XLSX 2673 kb)
Genes (12): AGPAT3, ARFGAP2, ARHGEF18, BLM, CAPZB, CSNK1E, DNMT3A, PFKP, SEC22B, SIN3B, SLC25A4, SMAD3

Column: 427_2023_709_MOESM4_ESM.xlsx-MITF_Targets_enrichment-Unnamed_210
Caption: goal, we first performed enrichment analyses on the lists of the known targets of **4**  Supplemental data file 4. GO analyses of TFs KLF4, MITF, NR3C1, and SOX2. (XLSX 2673 kb)
Genes (11): ADRA2C, CHMP6, PPP2R5A, RAB21, SENP1, SIN3A, SIN3B, SLC26A2, SLC47A2, SPATA13, ZBTB16

Column: 427_2023_709_MOESM4_ESM.xlsx-MITF_Targets_enrichment-Unnamed_211
Caption: goal, we first performed enrichment analyses on the lists of the known targets of **4**  Supplemental data file 4. GO analyses of TFs KLF4, MITF, NR3C1, and SOX2. (XLSX 2673 kb)
Genes (11): ARAP1, ARHGAP10, CAMK2D, CYTH3, MLST8, NOTCH1, PCCA, PTCH1, SEC22C, SIN3A, ULK3

Column: 427_2023_709_MOESM4_ESM.xlsx-MITF_Targets_enrichment-Unnamed_212
Caption: goal, we first performed enrichment analyses on the lists of the known targets of **4**  Supplemental data file 4. GO analyses of TFs KLF4, MITF, NR3C1, and SOX2. (XLSX 2673 kb)
Genes (11): ATP7A, COLEC12, CUL5, CYTH4, KLHL21, MLST8, POLR1A, PPP2R5C, SLC24A3, TRIB1, ZAP70

Column: 427_2023_709_MOESM4_ESM.xlsx-MITF_Targets_enrichment-Unnamed_213
Caption: goal, we first performed enrichment analyses on the lists of the known targets of **4**  Supplemental data file 4. GO analyses of TFs KLF4, MITF, NR3C1, and SOX2. (XLSX 2673 kb)
Genes (11): ALS2, ARFGAP3, ATP1A4, ATP7A, COLEC11, EPAS1, ITPR1, KDM6B, POLR1B, TBCD, VPS53

Column: 427_2023_709_MOESM4_ESM.xlsx-MITF_Targets_enrichment-Unnamed_214
Caption: goal, we first performed enrichment analyses on the lists of the known targets of **4**  Supplemental data file 4. GO analyses of TFs KLF4, MITF, NR3C1, and SOX2. (XLSX 2673 kb)
Genes (11): ARFGAP2, DCTN5, DNAJC13, GFOD1, HSP90AA1, ITPR2, KDM6B, LPAR1, PLPP3, SLC3A1, VPS52

Column: 427_2023_709_MOESM4_ESM.xlsx-MITF_Targets_enrichment-Unnamed_215
Caption: goal, we first performed enrichment analyses on the lists of the known targets of **4**  Supplemental data file 4. GO analyses of TFs KLF4, MITF, NR3C1, and SOX2. (XLSX 2673 kb)
Genes (11): ABCC1, ATP10A, EIF2S2, HSP90AA1, ITPR3, MVB12B, PCCB, PEAK1, PIK3R4, RALA, SENP1

Column: 427_2023_709_MOESM4_ESM.xlsx-MITF_Targets_enrichment-Unnamed_216
Caption: goal, we first performed enrichment analyses on the lists of the known targets of **4**  Supplemental data file 4. GO analyses of TFs KLF4, MITF, NR3C1, and SOX2. (XLSX 2673 kb)
Genes (11): ABCC1, ARHGAP10, GPR84, GPX1, MYH9, NFKB1, PIK3R3, SLC3A2, SRC, ST6GALNAC3, UBQLN1

Column: 427_2023_709_MOESM4_ESM.xlsx-MITF_Targets_enrichment-Unnamed_217
Caption: goal, we first performed enrichment analyses on the lists of the known targets of **4**  Supplemental data file 4. GO analyses of TFs KLF4, MITF, NR3C1, and SOX2. (XLSX 2673 kb)
Genes (11): ADD3, DCTN4, FOXO3, GAPDH, GPX1, GPX6, MAN1C1, MFHAS1, PIK3R2, PPP1R12B, ZAP70

Column: 427_2023_709_MOESM4_ESM.xlsx-MITF_Targets_enrichment-Unnamed_218
Caption: goal, we first performed enrichment analyses on the lists of the known targets of **4**  Supplemental data file 4. GO analyses of TFs KLF4, MITF, NR3C1, and SOX2. (XLSX 2673 kb)
Genes (11): ALS2, BCL6, CERS2, CYP4F22, DOCK2, GPX6, LMF2, MVB12A, SNX3, VPS4A, WIPI1

Column: 427_2023_709_MOESM4_ESM.xlsx-MITF_Targets_enrichment-Unnamed_219
Caption: goal, we first performed enrichment analyses on the lists of the known targets of **4**  Supplemental data file 4. GO analyses of TFs KLF4, MITF, NR3C1, and SOX2. (XLSX 2673 kb)
Genes (11): ADD1, ALDH9A1, APH1B, ARFGAP1, BHLHE40, GFOD1, KLC1, LRP2, REPS2, ROCK2, WIPI1

Column: 427_2023_709_MOESM4_ESM.xlsx-MITF_Targets_enrichment-Unnamed_220
Caption: goal, we first performed enrichment analyses on the lists of the known targets of **4**  Supplemental data file 4. GO analyses of TFs KLF4, MITF, NR3C1, and SOX2. (XLSX 2673 kb)
Genes (11): AGPAT3, APOD, ARFGAP1, CYGB, G3BP1, NDUFB7, PEAK1, SRC, TFDP2, UBE2N, VPS54

Column: 427_2023_709_MOESM4_ESM.xlsx-MITF_Targets_enrichment-Unnamed_221
Caption: goal, we first performed enrichment analyses on the lists of the known targets of **4**  Supplemental data file 4. GO analyses of TFs KLF4, MITF, NR3C1, and SOX2. (XLSX 2673 kb)
Genes (11): ADD3, BCL2, CYTH1, DVL2, MYH9, PARL, PCK1, POLR1A, RAB21, RPE, TFDP2

Column: 427_2023_709_MOESM4_ESM.xlsx-MITF_Targets_enrichment-Unnamed_222
Caption: goal, we first performed enrichment analyses on the lists of the known targets of **4**  Supplemental data file 4. GO analyses of TFs KLF4, MITF, NR3C1, and SOX2. (XLSX 2673 kb)
Genes (11): ABL1, ATP6V1C1, CYTH3, GNA13, LMF1, POLR1A, POLR1B, PPP1R12B, REPS1, TAF4B, TYRP1

Column: 427_2023_709_MOESM4_ESM.xlsx-MITF_Targets_enrichment-Unnamed_223
Caption: goal, we first performed enrichment analyses on the lists of the known targets of **4**  Supplemental data file 4. GO analyses of TFs KLF4, MITF, NR3C1, and SOX2. (XLSX 2673 kb)
Genes (11): CYTH4, DOCK2, DVL3, IL7R, LRP2, NUP50, PAG1, PARD6B, POLR1B, SEC24A, SLC25A26

Column: 427_2023_709_MOESM4_ESM.xlsx-MITF_Targets_enrichment-Unnamed_224
Caption: goal, we first performed enrichment analyses on the lists of the known targets of **4**  Supplemental data file 4. GO analyses of TFs KLF4, MITF, NR3C1, and SOX2. (XLSX 2673 kb)
Genes (11): ATP6V1B2, BRWD1, HIP1R, NUP50, ROCK2, SLC25A29, SRM, STAT5A, TRA2B, UVRAG, VPS53

Column: 427_2023_709_MOESM4_ESM.xlsx-MITF_Targets_enrichment-Unnamed_225
Caption: goal, we first performed enrichment analyses on the lists of the known targets of **4**  Supplemental data file 4. GO analyses of TFs KLF4, MITF, NR3C1, and SOX2. (XLSX 2673 kb)
Genes (11): ATP6V1B2, BLVRB, DNAL4, DTNBP1, GANAB, GFPT1, GNG2, NHS, SRC, VPS52, WWTR1

Column: 427_2023_709_MOESM4_ESM.xlsx-MITF_Targets_enrichment-Unnamed_226
Caption: goal, we first performed enrichment analyses on the lists of the known targets of **4**  Supplemental data file 4. GO analyses of TFs KLF4, MITF, NR3C1, and SOX2. (XLSX 2673 kb)
Genes (11): B3GALT6, BCL2L1, BLVRA, BLVRB, GNG5, MAPK1, MVB12B, MYO1E, POLR2B, RAP1GDS1, RCC2

Column: 427_2023_709_MOESM4_ESM.xlsx-MITF_Targets_enrichment-Unnamed_227
Caption: goal, we first performed enrichment analyses on the lists of the known targets of **4**  Supplemental data file 4. GO analyses of TFs KLF4, MITF, NR3C1, and SOX2. (XLSX 2673 kb)
Genes (10): ADD3, BLVRA, EEF2, GNG4, GREB1, MGAT5B, PPP1R15A, RERE, STOM, UBQLN1

Column: 427_2023_709_MOESM4_ESM.xlsx-MITF_Targets_enrichment-Unnamed_228
Caption: goal, we first performed enrichment analyses on the lists of the known targets of **4**  Supplemental data file 4. GO analyses of TFs KLF4, MITF, NR3C1, and SOX2. (XLSX 2673 kb)
Genes (10): CSK, DCTN5, GNA13, GNG7, ITGAM, MAN1C1, PALB2, PHKG2, PPP1R15A, PTK6

Column: 427_2023_709_MOESM4_ESM.xlsx-MITF_Targets_enrichment-Unnamed_229
Caption: goal, we first performed enrichment analyses on the lists of the known targets of **4**  Supplemental data file 4. GO analyses of TFs KLF4, MITF, NR3C1, and SOX2. (XLSX 2673 kb)
Genes (10): ANLN, CEBPB, CXCL8, DCTN5, LRRC8D, MVB12A, NFKB1, PARD6B, POLR2F, RBBP6

Column: 427_2023_709_MOESM4_ESM.xlsx-MITF_Targets_enrichment-Unnamed_230
Caption: goal, we first performed enrichment analyses on the lists of the known targets of **4**  Supplemental data file 4. GO analyses of TFs KLF4, MITF, NR3C1, and SOX2. (XLSX 2673 kb)
Genes (10): CAMK2D, CEBPB, D2HGDH, MTCL1, QKI, REPS2, STOM, TF, TRA2B, WHAMM

Column: 427_2023_709_MOESM4_ESM.xlsx-MITF_Targets_enrichment-Unnamed_231
Caption: goal, we first performed enrichment analyses on the lists of the known targets of **4**  Supplemental data file 4. GO analyses of TFs KLF4, MITF, NR3C1, and SOX2. (XLSX 2673 kb)
Genes (10): BCO1, BUB3, CAMK2D, HM13, ITGB2, LRRC8A, MC1R, NHS, VPS54, ZC3HC1

Column: 427_2023_709_MOESM4_ESM.xlsx-MITF_Targets_enrichment-Unnamed_232
Caption: goal, we first performed enrichment analyses on the lists of the known targets of **4**  Supplemental data file 4. GO analyses of TFs KLF4, MITF, NR3C1, and SOX2. (XLSX 2673 kb)
Genes (10): ACSS1, CDK7, CYTH1, DCTN4, DDX42, HM13, ID2, LRRC8B, MAPK1, WASF3

Column: 427_2023_709_MOESM4_ESM.xlsx-MITF_Targets_enrichment-Unnamed_233
Caption: goal, we first performed enrichment analyses on the lists of the known targets of **4**  Supplemental data file 4. GO analyses of TFs KLF4, MITF, NR3C1, and SOX2. (XLSX 2673 kb)
Genes (10): ATP9A, CLASP1, DCTN4, G6PC3, ID1, NDUFA7, PARN, PIK3CD, REPS1, STOM

Column: 427_2023_709_MOESM4_ESM.xlsx-MITF_Targets_enrichment-Unnamed_234
Caption: goal, we first performed enrichment analyses on the lists of the known targets of **4**  Supplemental data file 4. GO analyses of TFs KLF4, MITF, NR3C1, and SOX2. (XLSX 2673 kb)
Genes (10): ABCF1, ADD1, CDK6, COXFA4, CSK, LDB3, MAPK3, PARN, PPP1R1B, SEC24A

Column: 427_2023_709_MOESM4_ESM.xlsx-MITF_Targets_enrichment-Unnamed_235
Caption: goal, we first performed enrichment analyses on the lists of the known targets of **4**  Supplemental data file 4. GO analyses of TFs KLF4, MITF, NR3C1, and SOX2. (XLSX 2673 kb)
Genes (10): ADD1, ARPC3, ATP2B4, HIP1R, MBOAT1, PIK3CB, RANBP10, RBBP6, REPS1, RNF2

Column: 427_2023_709_MOESM4_ESM.xlsx-MITF_Targets_enrichment-Unnamed_236
Caption: goal, we first performed enrichment analyses on the lists of the known targets of **4**  Supplemental data file 4. GO analyses of TFs KLF4, MITF, NR3C1, and SOX2. (XLSX 2673 kb)
Genes (10): CDK4, COL9A1, DNAJB1, DTNBP1, KDM4C, MCOLN1, RNF2, TRH, TRIT1, WHAMM

Column: 427_2023_709_MOESM4_ESM.xlsx-MITF_Targets_enrichment-Unnamed_237
Caption: goal, we first performed enrichment analyses on the lists of the known targets of **4**  Supplemental data file 4. GO analyses of TFs KLF4, MITF, NR3C1, and SOX2. (XLSX 2673 kb)
Genes (10): BUB3, DNAJB1, DNAJB6, ID3, MCOLN2, MYO1E, NF1, PC, PCDH7, PIK3C2B

Column: 427_2023_709_MOESM4_ESM.xlsx-MITF_Targets_enrichment-Unnamed_238
Caption: goal, we first performed enrichment analyses on the lists of the known targets of **4**  Supplemental data file 4. GO analyses of TFs KLF4, MITF, NR3C1, and SOX2. (XLSX 2673 kb)
Genes (9): COL9A3, DNAJB6, LEP, LIMK2, PDE4B, RBBP4, SP8, TPCN2, WASF3

Column: 427_2023_709_MOESM4_ESM.xlsx-MITF_Targets_enrichment-Unnamed_239
Caption: goal, we first performed enrichment analyses on the lists of the known targets of **4**  Supplemental data file 4. GO analyses of TFs KLF4, MITF, NR3C1, and SOX2. (XLSX 2673 kb)
Genes (9): ACP5, BAIAP2, CALM1, CLASP1, CSPG4, IMPDH2, NRIP1, RBBP4, TPCN1

Column: 427_2023_709_MOESM4_ESM.xlsx-MITF_Targets_enrichment-Unnamed_240
Caption: goal, we first performed enrichment analyses on the lists of the known targets of **4**  Supplemental data file 4. GO analyses of TFs KLF4, MITF, NR3C1, and SOX2. (XLSX 2673 kb)
Genes (9): CLCN7, E2F1, FMNL2, MAPK3, NRIP1, POLR3H, RAB5A, RGL2, UPP1

Column: 427_2023_709_MOESM4_ESM.xlsx-MITF_Targets_enrichment-Unnamed_241
Caption: goal, we first performed enrichment analyses on the lists of the known targets of **4**  Supplemental data file 4. GO analyses of TFs KLF4, MITF, NR3C1, and SOX2. (XLSX 2673 kb)
Genes (9): CLCN6, E2F1, KANSL1, KLF11, P4HB, RCOR1, REPS1, RNF185, SH3BP4

Column: 427_2023_709_MOESM4_ESM.xlsx-MITF_Targets_enrichment-Unnamed_242
Caption: goal, we first performed enrichment analyses on the lists of the known targets of **4**  Supplemental data file 4. GO analyses of TFs KLF4, MITF, NR3C1, and SOX2. (XLSX 2673 kb)
Genes (8): CLCN5, HSP90AA1, KDM4C, MAP3K11, MAPK1, NRP2, PFKP, SH3BP4

Column: 427_2023_709_MOESM4_ESM.xlsx-MITF_Targets_enrichment-Unnamed_243
Caption: goal, we first performed enrichment analyses on the lists of the known targets of **4**  Supplemental data file 4. GO analyses of TFs KLF4, MITF, NR3C1, and SOX2. (XLSX 2673 kb)
Genes (8): ADSL, BCL2L1, CLCN4, E2F3, MAPK1, PANK2, PCDH7, PTPRS

Column: 427_2023_709_MOESM4_ESM.xlsx-MITF_Targets_enrichment-Unnamed_244
Caption: goal, we first performed enrichment analyses on the lists of the known targets of **4**  Supplemental data file 4. GO analyses of TFs KLF4, MITF, NR3C1, and SOX2. (XLSX 2673 kb)
Genes (8): AHCYL2, ATP13A4, E2F3, FNIP1, GPX4, LIMK2, NFE2L2, OTUD7B

Column: 427_2023_709_MOESM4_ESM.xlsx-MITF_Targets_enrichment-Unnamed_245
Caption: goal, we first performed enrichment analyses on the lists of the known targets of **4**  Supplemental data file 4. GO analyses of TFs KLF4, MITF, NR3C1, and SOX2. (XLSX 2673 kb)
Genes (8): ATRX, BAIAP2, FNIP1, FNIP2, P4HB, PANK3, PTPRJ, RAD9A

Column: 427_2023_709_MOESM4_ESM.xlsx-MITF_Targets_enrichment-Unnamed_246
Caption: goal, we first performed enrichment analyses on the lists of the known targets of **4**  Supplemental data file 4. GO analyses of TFs KLF4, MITF, NR3C1, and SOX2. (XLSX 2673 kb)
Genes (8): AHCYL1, MAPK3, MYO19, POMT2, PTPRK, SLC24A5, SNCB, TBC1D8

Column: 427_2023_709_MOESM4_ESM.xlsx-MITF_Targets_enrichment-Unnamed_247
Caption: goal, we first performed enrichment analyses on the lists of the known targets of **4**  Supplemental data file 4. GO analyses of TFs KLF4, MITF, NR3C1, and SOX2. (XLSX 2673 kb)
Genes (8): ALK, ARAP2, FMNL2, FNIP2, LPGAT1, MBTPS2, TXNRD2, WASL

Column: 427_2023_709_MOESM4_ESM.xlsx-MITF_Targets_enrichment-Unnamed_248
Caption: goal, we first performed enrichment analyses on the lists of the known targets of **4**  Supplemental data file 4. GO analyses of TFs KLF4, MITF, NR3C1, and SOX2. (XLSX 2673 kb)
Genes (7): AATF, ARHGEF18, CERK, KANSL1, MAPK3, ST6GALNAC2, TXNRD1

Column: 427_2023_709_MOESM4_ESM.xlsx-MITF_Targets_enrichment-Unnamed_249
Caption: goal, we first performed enrichment analyses on the lists of the known targets of **4**  Supplemental data file 4. GO analyses of TFs KLF4, MITF, NR3C1, and SOX2. (XLSX 2673 kb)
Genes (6): FBXL17, HPSE2, ITGB3, PCSK6, TXNRD2, VEZF1

Column: 427_2023_709_MOESM4_ESM.xlsx-MITF_Targets_enrichment-Unnamed_250
Caption: goal, we first performed enrichment analyses on the lists of the known targets of **4**  Supplemental data file 4. GO analyses of TFs KLF4, MITF, NR3C1, and SOX2. (XLSX 2673 kb)
Genes (6): AP2A2, ARRB1, ATOX1, KCNAB1, PANK1, TXNRD1

Column: 427_2023_709_MOESM4_ESM.xlsx-MITF_Targets_enrichment-Unnamed_251
Caption: goal, we first performed enrichment analyses on the lists of the known targets of **4**  Supplemental data file 4. GO analyses of TFs KLF4, MITF, NR3C1, and SOX2. (XLSX 2673 kb)
Genes (6): CCS, CHRDL1, ECI1, FBXL17, PIK3CB, PPP2R5C

Column: 427_2023_709_MOESM4_ESM.xlsx-MITF_Targets_enrichment-Unnamed_252
Caption: goal, we first performed enrichment analyses on the lists of the known targets of **4**  Supplemental data file 4. GO analyses of TFs KLF4, MITF, NR3C1, and SOX2. (XLSX 2673 kb)
Genes (6): AKAP12, ATOX1, DNAJA4, DUSP16, PITPNB, TNFRSF1B

Column: 427_2023_709_MOESM4_ESM.xlsx-MITF_Targets_enrichment-Unnamed_253
Caption: goal, we first performed enrichment analyses on the lists of the known targets of **4**  Supplemental data file 4. GO analyses of TFs KLF4, MITF, NR3C1, and SOX2. (XLSX 2673 kb)
Genes (6): AKAP13, AQP1, CARM1, CCS, PTP4A1, RLBP1

Column: 427_2023_709_MOESM4_ESM.xlsx-MITF_Targets_enrichment-Unnamed_254
Caption: goal, we first performed enrichment analyses on the lists of the known targets of **4**  Supplemental data file 4. GO analyses of TFs KLF4, MITF, NR3C1, and SOX2. (XLSX 2673 kb)
Genes (6): CCR6, DNAJA4, FGR, KIAA1549, P4HB, PPAT

Column: 427_2023_709_MOESM4_ESM.xlsx-MITF_Targets_enrichment-Unnamed_255
Caption: goal, we first performed enrichment analyses on the lists of the known targets of **4**  Supplemental data file 4. GO analyses of TFs KLF4, MITF, NR3C1, and SOX2. (XLSX 2673 kb)
Genes (6): ADAMTS3, BSG, CARM1, CTSD, RBL1, TNRC6A

Column: 427_2023_709_MOESM4_ESM.xlsx-MITF_Targets_enrichment-Unnamed_256
Caption: goal, we first performed enrichment analyses on the lists of the known targets of **4**  Supplemental data file 4. GO analyses of TFs KLF4, MITF, NR3C1, and SOX2. (XLSX 2673 kb)
Genes (6): AP1G1, DDAH1, MBTPS2, P4HB, PDK4, SREBF1

Column: 427_2023_709_MOESM4_ESM.xlsx-MITF_Targets_enrichment-Unnamed_257
Caption: goal, we first performed enrichment analyses on the lists of the known targets of **4**  Supplemental data file 4. GO analyses of TFs KLF4, MITF, NR3C1, and SOX2. (XLSX 2673 kb)
Genes (6): IRF4, NCOA2, PDK3, SIN3A, TNRC6A, TNRC6B

Column: 427_2023_709_MOESM4_ESM.xlsx-MITF_Targets_enrichment-Unnamed_258
Caption: goal, we first performed enrichment analyses on the lists of the known targets of **4**  Supplemental data file 4. GO analyses of TFs KLF4, MITF, NR3C1, and SOX2. (XLSX 2673 kb)
Genes (5): ATP6V1E1, HMG20B, MBTPS2, SEC13, THRAP3

Column: 427_2023_709_MOESM4_ESM.xlsx-MITF_Targets_enrichment-Unnamed_259
Caption: goal, we first performed enrichment analyses on the lists of the known targets of **4**  Supplemental data file 4. GO analyses of TFs KLF4, MITF, NR3C1, and SOX2. (XLSX 2673 kb)
Genes (5): ADAMTS8, NOS1AP, PTGDS, SYK, TNRC6B

Column: 427_2023_709_MOESM4_ESM.xlsx-SOX2_targets_enrichment-Unnamed_2
Caption: goal, we first performed enrichment analyses on the lists of the known targets of **4**  Supplemental data file 4. GO analyses of TFs KLF4, MITF, NR3C1, and SOX2. (XLSX 2673 kb)
Genes (139): ABCB1, ABCD3, ABLIM1, AHCYL1, AHCYL2, AKAP12, AKR1B1, ALAS1, ALK, APP, ARAF, ARHGAP11A, ARHGAP8, B4GALT1, BCAR3, BCL2A1, BLK, BMPR2, BTC, BTG2, BUB1B, CA12, CALCA, CALML4, CAMK2B, CAP1, CBLC, CCNC, CCNH, CCNT2, CD82, CD83, CDA, CDH9, CDKN1B, CDKN1C, CELF1, CHRM2, CHRNA1, CITED1, COL17A1, COX7B, CPNE8, CRP, CRTC1, CTNND2, CXCL6, CXCL8, DDR1, DET1, DGKE, EGF, EGLN1, EIF4A2, EPAS1, EPB41, EPHB6, ERRFI1, FARP2, FASLG, FLT1, FOXA1, FOXC1, FZD10, GADD45A, GLS2, GLTP, GRIA1, GSK3A, GSK3B, GUCY1B1, H2AC18, H2BC15, H3C12, HDAC4, HHIP, HPSE2, HSP90AB1, HTR2C, IFITM2, IFITM3, IL1RN, INVS, IRS1, IRS2, ITGB1, ITPR1, ITSN2, KDM3A, KDM5B, KLB, LEF1, LPGAT1, MAML2, MAP3K2, MAP3K20, MCFD2, MDC1, MVK, MYLK2, NNMT, NRP1, PARD6G, PIK3R1, PPP1R15A, PSMD8, PTPRM, RARG, RIF1, ROBO2, RPL5, SCARB2, SDC4, SEC23A, SERPINE1, SETD2, SETD4, SH3GL3, SH3KBP1, SHC1, SHC3, SLC35B3, SLC4A1, SMAD1, SMAD2, SMARCD3, SOX2, SPARC, SRC, STAT5A, TFRC, TGFB2, TNRC6C, TOP2A, TRADD, TRIO, WWC1, YAP1, YWHAE
